Gene lists read by software from the paper's tables and supplementary files (Rummagene). Names were converted to human gene symbols, whatever the organism studied; row order is not kept.

Genes (29): FOXM1, NRP1, RHPN2, ABCC4, MTDH, HK2, HPSE, FASN, BMI1, ZIC5, RNF11, FMNL2, AKT1, FGF2, CD274, PDK1, PDK2, IGF2BP3, CCND2, PIK3R1, DLX2, AQP3, BDNF, CXCL13, VEGFA, YAP1, ZEB2, MCL1, HDAC4
Column: fonc-15-1547889.nxml-Table_1-Esponged_miRNA

Genes (92): SERPINH1, DUSP2, MCL1, GATA3, PIK3R1, COL1A1, CDK6, COL5A2, SP1, GRN, CCND2, ESR1, LAMC2, PDGFB, LAMC1, TCL1A, LASP1, COL3A1, FOS, TDG, LOXL2, COL4A1, PATZ1, BCL2, TET2, ADAM12, LRP6, SFPQ, PPP1R13B, MYCN, NKIRAS2, IL32, KDM2A, HDAC4, DNAJB11, BACE1, MEN1, SNAI3, SPARC, CDC42, TGFB1, KIF1B, STAT3, DNMT1, MMP9, IFNG, TNFAIP3, NASP, TBX21, ELAVL1, PDGFA, DNMT3B, CTNNBIP1, COL10A1, MMP24, PIK3CG, S100B, PER1, PTEN, ANGPTL4, PPIC, FGB, FGG, MYC, VEGFA, ITGA6, NID1, LOX, LOXL4, FBN1, HMGA2, RAX, AKT2, PDGFRA, COL5A3, PDGFC, TET1, AQP4, DNMT3A, BMP1, FGA, TGFB3, GSK3B, PDGFRB, AKT3, HMGCR, ITGB1, COL4A2, NCOA3, MMP2, TGFB2, MMP15
Column: Table1.xlsx-Table_S2-Table_S2_Sponged_miRNAs_and_their_target_genes

Genes (86): PTBP1, ITGB3, SART3, FXN, CASC3, MYO10, EFNB1, CDK2, CDH2, CEBPA, B4GALT1, AR, RDH10, NFKBIZ, SYCP1, SIRT1, FLOT1, CD151, ZNRD2, KLF6, PRRX1, CAPNS1, EGR1, SGPL1, SLC16A1, RAC1, MTPN, NR3C1, IQGAP1, RRAS, PPP1R13L, SMOX, AKT2, UHRF1, CAV1, TRIB3, VIM, PIK3CA, CAMTA1, STAT3, SMYD3, ROCK2, PIM1, HMGA1, AHR, MAPK14, CLOCK, NFATC1, CCN2, DNMT3B, RELA, MECP2, IL6R, BDNF, REST, GRIA2, MGMT, CDK4, CDK6, ITGB1, CCND2, E2F6, FOXA2, CCL2, SNAI2, ELK3, ROCK1, ABCC4, JAG1, CD274, HNRNPA2B1, RAP2A, RHOG, GRIA3, GRIA1, SOS1, NR3C2, LAMC1, RGS4, CBL, MTDH, SPHK1, CTDSP1, XRCC6, AMOTL1, EZH2
Column: Table1.xlsx-Table_S2-Unnamed_1

Genes (46): TET2, REL, SERPINB5, PIK3CD, KLF4, COXFA4, IRS1, SNCA, PTK2, SKP2, GDF5, HELLS, HOXB5, PAX6, ILF2, SLC7A5, RNF183, RGS5, FOS, BCL2, PIK3CG, UBE2A, ILF3, PIK3R3, RELA, HOXB3, EGFR, MSH3, PAK1, CUL5, SRSF1, VDAC1, RAF1, ABCC1, KMT5A, PSME3, IGF1R, IRS2, YY1, SIRT2, SMARCD1, KEAP1, XRCC2, CCNE1, XIAP, BAX
Column: Table1.xlsx-Table_S2-Unnamed_2

Genes (38): CLOCK, NOTCH2, GRN, DAPK1, NF1, KLF4, AXIN2, LIN28A, CDK8, AGO1, HMGA2, MYB, FBXW7, SIAH1, CYP2C8, RAD51, BACE1, SH3GL2, CDK6, CHRM1, CPEB1, FOXO1, NFIA, IL6, CAV1, DICER1, ARNT, CDC42, LATS2, SALL4, JAK1, PLAG1, CHGA, PRKCE, SNCG, SERPINB5, VEGFA, HIF1A
Column: Table1.xlsx-Table_S2-Unnamed_3

Genes (25): CSF1, DKK1, WNT1, TGFA, ATG14, CD274, IGF1R, ALCAM, MAFB, DNMT1, CD151, IRS1, PIK3R3, FGFR3, CCND1, PTEN, HLA-G, ADAM17, FGF2, CCKBR, TACC3, KLF4, ITGA5, KRAS, NRP1
Column: Table1.xlsx-Table_S2-Unnamed_4

Genes (22): PKLR, ADAM17, ZBTB18, MAP1A, SMO, MMP9, HIF1A, MACC1, NOVA1, PREX2, IRS2, ZEB2, NRP1, CDH2, SOX4, ITGB3, DAB2IP, PLA2G4B, PKM, CCND1, SSX2IP, UBE2Q1
Column: Table1.xlsx-Table_S2-Unnamed_5

Genes (21): COTL1, CD151, IQGAP1, PIM3, CDK6, CDH2, FXN, VIM, SNAI1, SPHK1, TCF3, FOXQ1, ROCK1, ETS1, CDK4, DNMT3B, SNAI2, YAP1, FLOT1, WNK1, GLI3
Column: Table1.xlsx-Table_S2-Unnamed_6

Genes (21): RBP2, SGK3, SMAD2, SOX11, ACHE, RFXAP, ABCG2, TJP1, RB1, MECP2, CCNA2, SOX4, PXN, ADCY1, SOD2, IRAK4, KCNJ2, CCNB1, PTCH1, PEA15, MYC
Column: Table1.xlsx-Table_S2-Unnamed_7

Genes (20): MMP14, SELENON, MCL1, PTEN, KRAS, ERBB2, CCND1, HYOU1, SRSF2, RAB27B, RPS6KB2, TYMS, E2F1, PRAP1, SLC7A5, TGFB2, PLAU, HMGB1, ERBB4, E2F6
Column: Table1.xlsx-Table_S2-Unnamed_8

Genes (13): BCL2L1, NOTCH1, CD9, FGF1, SP1, FSCN1, NOTCH2, MSH3, CD274, GLI1, NOB1, PKM, SMO
Column: Table1.xlsx-Table_S2-Unnamed_9

Genes (14): IL6, MYD88, FGF21, FASLG, PTGER2, GIT1, MTHFR, GPC1, ZBTB2, BBC3, SP1, FGFR1, FOXM1, PPM1F
Column: Table1.xlsx-Table_S2-Unnamed_10

Genes (12): XIAP, ZEB2, CTNNBIP1, NID1, WNK1, RUNX1, ACVR2B, PTPRT, SIGLEC8, RB1, ALCAM, KDM1B
Column: Table1.xlsx-Table_S2-Unnamed_11

Genes (10): PIK3R3, IGF2BP1, ERBB2, WT1, NLN, ING5, MTOR, TFAP2A, SRR, TP73
Column: Table1.xlsx-Table_S2-Unnamed_12

Genes (10): ID1, HDAC4, GJA1, P2RX5, ANO1, CD1C, WEE1, TBC1D9, TWIST1, NFKBIA
Column: Table1.xlsx-Table_S2-Unnamed_13

Genes (9): BCL2, ADAM10, MPPED2, MAP2K1, KDM2B, CXCL12, ITPR1, IGF1R, SATB1
Column: Table1.xlsx-Table_S2-Unnamed_14

Genes (8): RBMXL1, SIRT3, SMAD4, ATM, CDH1, CASP3, CBX7, FOXO4
Column: Table1.xlsx-Table_S2-Unnamed_15

Genes (8): HES1, WEE1, CDK2, MMP9, TTK, JAG1, SOX9, MMP2
Column: Table1.xlsx-Table_S2-Unnamed_16

Genes (8): PAK1, SOD2, TP53, DNMT1, TIMP1, E2F3, PTEN, SOD1
Column: Table1.xlsx-Table_S2-Unnamed_17

Genes (6): PPARGC1A, NFYB, MAT1A, PBRM1, SLC40A1, NTRK3
Column: Table1.xlsx-Table_S2-Unnamed_18

Genes (5): PDIA3, MUC1, ITGA5, TYR, PDE4B
Column: Table1.xlsx-Table_S2-Unnamed_19

Genes (5): STAT6, CSF1, CD151, STOML2, TERT
Column: Table1.xlsx-Table_S2-Unnamed_20

Genes (263): IQGAP1, NOTCH2, NOB1, MPPED2, MAT1A, RAC1, COL4A2, REL, ITGB1, GRIA1, PDGFB, AMOTL1, CAPNS1, CDKN1A, YAP1, PBRM1, FGF1, NFKBIZ, NID1, PAK1, CLOCK, RELA, PKLR, GATA3, COL5A3, SART3, CSF1, SATB2, CCND2, MAPK14, SP1, CD1C, ADAM12, TCF3, PIM3, HMGCR, ING5, COTL1, RAD51, GLI3, MTOR, LOX, MMP9, LRP6, BCL2, SNCA, IGF2BP1, TP53, PDGFRB, CBX7, RAF1, IL6, TRIB3, TFAP2A, NFYB, TGFB2, CDH1, KMT5A, UBE2A, SIAH1, SIRT3, ZBTB18, CASP3, SMO, RAP2A, SERPINH1, PEA15, NTRK3, PTCH1, SATB1, PDIA3, DAPK1, HDAC4, ERBB2, SFRP1, FXN, NFKB1, CD9, SMOX, SOX9, CXCL12, CDK4, SERPINB5, JAK1, ARNT, DKK3, NFKBIA, ETS1, TTK, PTPRT, KCNJ2, MYC, SMARCD1, ZNRD2, SIGLEC8, CCND1, PAX6, ROCK2, HES1, PPP1R13B, HIF1A, NFATC1, PPARGC1A, NOTCH1, CD151, ROCK1, PRKCE, IL32, ADAM17, SMAD2, CDK6, STOML2, MAP1A, SOX4, KRAS, PLAG1, MYB, CCNB1, TERT, KDM2B, MCL1, CDC42, NLN, IRS1, ID1, CDH2, SLC40A1, SPHK1, NFIA, FOXO4, WEE1, MUC1, SLC7A5, RB1, ABCC1, UBE2Q1, MAP2K1, MSH3, RDH10, VDAC1, WNK1, CDK8, JAG1, SNCG, STAT6, TBC1D9, PIK3R3, TYR, PREX2, IGF1R, CDK2, MECP2, HMGA2, LIN28A, MEN1, AXIN2, ITGA5, ITPR1, PIKFYVE, TJP1, SMAD4, COL3A1, SOS1, SRR, AGO1, TBX21, GJA1, P2RX5, LAMC1, NCOA3, RBMXL1, PPP1R13L, TP73, PTEN, LAMC2, SOX11, SMYD3, NR3C2, NF1, COL4A1, MMP2, IRAK4, FOXQ1, FBXW7, TET2, ADCY1, SALL4, ABCG2, FSCN1, PTK2, TIMP1, GRN, CCNA2, MACC1, PKM, NRP1, SOD2, EFNB1, E2F6, CTNNBIP1, STAT3, ILF2, SH3GL2, IRS2, BCL2L1, FLOT1, GLI1, CPEB1, SKP2, EGFR, VEGFA, PLA2G4B, CHRM1, SNAI1, ITGB3, RUNX1, YY1, HNRNPA2B1, DNMT3B, ADAM10, VIM, LOXL4, CUL5, SIRT2, CHGA, CCNE1, XIAP, ALCAM, CD274, ACHE, BACE1, NOVA1, FOS, ANO1, SNAI2, HOXB5, PDE4B, PIK3CG, CAV1, COL5A2, SOD1, PXN, DAB2IP, KDM1B, SSX2IP, CYP2C8, TWIST1, FOXO1, RGS5, AKT2, RBP2, ATM, COXFA4, ACVR2B, DICER1, SGK3, WT1, RFXAP, LATS2, ZEB2, E2F3, DNMT1, KLF4
Column: Table1.xlsx-Table_S6-Unnamed_1

Genes (50): PER1, GDF5, TGFB3, SFPQ, ANGPTL4, RGS4, TET1, HOXB3, PDGFRA, B4GALT1, CAMTA1, UHRF1, FGA, ILF3, RNF183, XRCC6, HELLS, PIK3CA, PIK3R1, COL10A1, SRSF1, S100B, KEAP1, DNMT3A, TCL1A, ELAVL1, SPARC, CBL, PSME3, AR, HMGA1, PIK3CD, COL1A1, MTDH, FOXA2, ITGA6, BAX, SGPL1, BDNF, ESR1, ELK3, EZH2, RRAS, SIRT1, GRIA3, XRCC2, LOXL2, PPIC, NASP, REST
Column: Table1.xlsx-Table_S6-Unnamed_2

Genes (39): KDM2A, AHR, MMP15, TDG, GRIA2, CTDSP1, KLF6, FGG, AKT3, BMP1, CASC3, SLC16A1, MYCN, IL6R, FGB, TGFB1, LASP1, AQP4, CCN2, SYCP1, KIF1B, MTPN, RHOG, IFNG, CEBPA, DUSP2, TNFAIP3, GSK3B, FBN1, PTBP1, MGMT, EGR1, NR3C1, RAX, MYO10, PATZ1, PIM1, CCL2, PDGFA
Column: Table1.xlsx-Table_S6-Unnamed_3

Genes (24): FGF21, SNAI3, NKIRAS2, FASLG, PTGER2, CCKBR, PDGFC, GIT1, FGF2, FGFR1, MMP24, TACC3, FGFR3, GPC1, WNT1, DNAJB11, HLA-G, MYD88, PPM1F, ZBTB2, FOXM1, BBC3, PRRX1, MTHFR
Column: Table1.xlsx-Table_S6-Unnamed_4

Genes (16): SRSF2, MAFB, HMGB1, SELENON, E2F1, PLAU, PRAP1, TGFA, HYOU1, RPS6KB2, ATG14, RAB27B, DKK1, MMP14, TYMS, ERBB4
Column: Table1.xlsx-Table_S6-Unnamed_5

Genes (9): JAG1, CDK4, CCND1, KRAS, ERBB2, SOX4, GRN, MMP2, PIK3R3
Column: Table1.xlsx-Table_S7-Unnamed_8

Genes (11): MMP2, CCND2, SOX4, CDK4, PAK1, KRAS, CCND1, LAMC1, STAT3, PIK3R3, SMO
Column: Table1.xlsx-Table_S7-Unnamed_9

Genes (10): CDK2, CCND2, SOX4, FOS, NOTCH2, CCND1, SMO, LAMC1, JAG1, PIK3R3
Column: Table1.xlsx-Table_S7-Unnamed_10

Genes (14): SMO, FOS, SOX4, JAG1, KRAS, CSF1, CDK6, CDK4, PIK3R3, CCND2, STAT3, HDAC4, NOTCH2, ERBB2
Column: Table1.xlsx-Table_S7-Unnamed_11

Genes (16): HDAC4, PIK3R3, JAG1, AXIN2, SMO, CDK6, LAMC1, CDK2, AKT2, NRP1, MMP9, NOTCH2, KRAS, STAT3, PTEN, SLC7A5
Column: Table1.xlsx-Table_S7-Unnamed_12

Genes (20): CDK2, NOTCH2, FOS, RELA, CCND2, AKT2, JAG1, NRP1, XIAP, ERBB2, CDK6, IRS1, PTEN, MMP9, HDAC4, KRAS, STAT3, PIK3R3, CDK4, SP1
Column: Table1.xlsx-Table_S7-Unnamed_13

Genes (16): NOTCH2, MYC, SLC7A5, CDK2, ERBB2, KRAS, FOS, CDK4, PTEN, IQGAP1, STAT3, PIK3R3, LAMC1, AKT2, BCL2, CDK6
Column: Table1.xlsx-Table_S7-Unnamed_14

Genes (20): XIAP, IGF1R, AXIN2, AKT2, IRS2, CDK2, RELA, CDK4, ERBB2, CCND2, NRP1, NOTCH2, BCL2, MYC, CDK6, PIK3R3, MSH3, SLC7A5, ROCK1, NID1
Column: Table1.xlsx-Table_S7-Unnamed_15

Genes (20): CDK2, CDK4, LAMC1, NRP1, AKT2, IGF1R, MYC, PTEN, PKM, ITGB1, PIK3R3, IL6, CDK6, CDC42, RELA, STAT3, FOS, SLC7A5, ITGA5, PAK1
Column: Table1.xlsx-Table_S7-Unnamed_16

Genes (18): IRS1, NRP1, IL6, PIK3R3, CCND2, SP1, STAT3, BCL2, AKT2, CDK2, LAMC1, RELA, HDAC4, PIK3CG, IQGAP1, ITGA5, IGF1R, MYC
Column: Table1.xlsx-Table_S7-Unnamed_17

Genes (18): CDC42, AXIN2, CSF1, ERBB2, VIM, IQGAP1, CDK2, CCND2, PTEN, ITGB3, HDAC4, NRP1, SOD2, SLC7A5, MYC, STAT3, RELA, HIF1A
Column: Table1.xlsx-Table_S7-Unnamed_18

Genes (16): ITGA5, IRS1, PKM, AKT2, PIK3R3, PAK1, IGF1R, SLC7A5, IL6, CDH2, MCL1, MYC, STAT3, IQGAP1, NRP1, CDK6
Column: Table1.xlsx-Table_S7-Unnamed_19

Genes (12): MYC, NRP1, STAT3, PTEN, HDAC4, CDK2, ITGA5, MSH3, CDK6, AXIN2, ERBB2, ADAM17
Column: Table1.xlsx-Table_S7-Unnamed_20

Genes (12): STAT3, SPHK1, MSH3, AXIN2, CDK6, PAK1, AKT2, IGF1R, IQGAP1, NRP1, FOS, CDK2
Column: Table1.xlsx-Table_S7-Unnamed_21

Genes (10): ERBB2, IRS1, NRP1, IQGAP1, ADAM17, ITGB1, BACE1, CSF1, CDK6, ITGA5
Column: Table1.xlsx-Table_S7-Unnamed_22

Genes (11): PAK1, BCL2, RELA, CDK2, AXIN2, CDH2, SPHK1, CDK6, ERBB2, FOS, CAV1
Column: Table1.xlsx-Table_S7-Unnamed_23

Genes (15): DNMT1, IQGAP1, BACE1, WNK1, FOS, PAK1, ERBB2, CD151, ITGB3, ITGA5, SPHK1, RELA, ADAM17, CDK2, IRS1
Column: Table1.xlsx-Table_S7-Unnamed_24

Genes (13): ALCAM, CSF1, PAK1, ITGA5, AXIN2, CDC42, TGFB2, ADAM17, IL6, IQGAP1, ERBB2, BACE1, CDH2
Column: Table1.xlsx-Table_S7-Unnamed_25

Genes (13): PTEN, MCL1, IRS1, PKM, CAV1, ERBB2, AXIN2, PAK1, ITGA5, PIK3CG, SPHK1, SP1, FOS
Column: Table1.xlsx-Table_S7-Unnamed_26

Genes (15): MMP9, DNMT1, ALCAM, ITGB3, ITGA5, CAV1, XIAP, PAK1, IRS1, ADAM17, AXIN2, BACE1, PKM, CSF1, WNK1
Column: Table1.xlsx-Table_S7-Unnamed_27

Genes (12): SPHK1, TGFB2, AXIN2, ITGA5, PTEN, FOS, SP1, ALCAM, MYC, CSF1, IRS2, CAV1
Column: Table1.xlsx-Table_S7-Unnamed_28

Genes (12): FOS, ADAM17, DNMT3B, FLOT1, MCL1, MMP9, CAV1, WNK1, IRS1, BACE1, IGF1R, AXIN2
Column: Table1.xlsx-Table_S7-Unnamed_29

Genes (11): PKM, TGFB2, IRS1, SP1, KLF4, SPHK1, WNK1, AKT2, ADAM17, XIAP, FOS
Column: Table1.xlsx-Table_S7-Unnamed_30

Genes (11): DNMT1, CAV1, BCL2, SPHK1, ADAM17, ALCAM, IRS2, PTEN, TGFB2, CSF1, MCL1
Column: Table1.xlsx-Table_S7-Unnamed_31

Genes (12): CD274, CAV1, SPHK1, ROCK1, CSF1, XIAP, MCL1, TGFB2, FOS, SP1, DNMT1, MMP9
Column: Table1.xlsx-Table_S7-Unnamed_32

Genes (11): PKM, SP1, XIAP, CAV1, KLF4, WNK1, AKT2, IL6, TGFB2, PTEN, ADAM17
Column: Table1.xlsx-Table_S7-Unnamed_33

Genes (13): PIK3CG, FLOT1, DNMT1, SPHK1, MMP9, XIAP, COL18A1, IRS2, CAV1, WNK1, CSF1, ITGB1, PTEN
Column: Table1.xlsx-Table_S7-Unnamed_34

Genes (12): BACE1, TGFB2, BCL2, PTEN, DNMT3B, FLOT1, KLF4, CD274, CTNNBIP1, DNMT1, HMGA2, MMP9
Column: Table1.xlsx-Table_S7-Unnamed_35

Genes (13): ROCK1, MCL1, SP1, COL18A1, CTNNBIP1, KLF4, AKT2, PKM, HIF1A, ITGB1, TGFB2, IRS2, CD274
Column: Table1.xlsx-Table_S7-Unnamed_36

Genes (12): CAV1, CSF1, BCL2, RELA, MCL1, TGFB2, FLOT1, AKT2, ITGB3, ITGB1, XIAP, PTEN
Column: Table1.xlsx-Table_S7-Unnamed_37

Genes (12): XIAP, RELA, BCL2, WNK1, ITGB1, SP1, CD274, MMP9, CTNNBIP1, IGF1R, IL6, PTEN
Column: Table1.xlsx-Table_S7-Unnamed_38

Genes (13): ROCK1, CAV1, MECP2, KLF4, ITGB1, BCL2, IL6, AKT2, E2F6, DNMT1, CDC42, PTEN, MMP9
Column: Table1.xlsx-Table_S7-Unnamed_39

Genes (10): BCL2, KLF4, FXN, MMP9, TGFB2, CD274, WNK1, FLOT1, MECP2, RELA
Column: Table1.xlsx-Table_S7-Unnamed_40

Genes (10): ROCK1, PIK3CG, RELA, AKT2, IL6, DNMT1, FXN, KLF4, MCL1, IRS2
Column: Table1.xlsx-Table_S7-Unnamed_41

Genes (12): HMGA2, IL6, FLOT1, TGFB2, ITGB1, PTEN, RELA, FXN, PIK3CG, MECP2, BCL2, IRS2
Column: Table1.xlsx-Table_S7-Unnamed_42

Genes (13): FLOT1, PIK3CG, VIM, BCL2, MCL1, HIF1A, FXN, CLOCK, CD274, IL6, CTNNBIP1, MMP9, ROCK1
Column: Table1.xlsx-Table_S7-Unnamed_43

Genes (13): CLOCK, CTNNBIP1, HMGA2, MECP2, PIK3CG, ITGB3, CD274, SOD2, KLF4, RELA, XIAP, ROCK1, AKT2
Column: Table1.xlsx-Table_S7-Unnamed_44

Genes (12): IRS2, ITGB1, IGF1R, HMGA2, MYC, FXN, PTEN, SERPINB5, CD274, IL6, AKT2, HIF1A
Column: Table1.xlsx-Table_S7-Unnamed_45

Genes (12): MECP2, FLOT1, ITGB1, PIK3CG, AKT2, MMP9, VIM, SOD2, BCL2, HIF1A, IGF1R, CDC42
Column: Table1.xlsx-Table_S7-Unnamed_46

Genes (10): CTNNBIP1, ITGB1, PIK3CG, ITGB3, CLOCK, KLF4, WEE1, BCL2, SOD2, ROCK1
Column: Table1.xlsx-Table_S7-Unnamed_47

Genes (10): HMGA2, ROCK1, HIF1A, E2F6, ITGB3, CLOCK, BCL2, MYC, IRS2, RELA
Column: Table1.xlsx-Table_S7-Unnamed_48

Genes (10): AKT2, HIF1A, ZEB2, MYC, ROCK1, RELA, IL6, FLOT1, HMGA2, SOD2
Column: Table1.xlsx-Table_S7-Unnamed_49

Genes (9): ITGB3, FXN, TET2, HIF1A, CTNNBIP1, BCL2, RELA, IGF1R, IL6
Column: Table1.xlsx-Table_S7-Unnamed_50

Genes (9): VIM, TET2, MECP2, IL6, MYC, CDC42, ROCK1, PIK3CG, CD274
Column: Table1.xlsx-Table_S7-Unnamed_51

Genes (9): MECP2, PIK3CG, RELA, HIF1A, SOD2, AKT2, ZEB2, FXN, VIM
Column: Table1.xlsx-Table_S7-Unnamed_52

Genes (9): ITGB3, TET2, HMGA2, CLOCK, ITGB1, IL6, PIK3CG, IGF1R, SOD2
Column: Table1.xlsx-Table_S7-Unnamed_53

Genes (9): VIM, CLOCK, BCL2, HIF1A, HMGA2, CDC42, IGF1R, MECP2, ITGB3
Column: Table1.xlsx-Table_S7-Unnamed_54

Genes (7): HMGA2, CDC42, MYC, ROCK1, SOD2, PIK3CG, HIF1A
Column: Table1.xlsx-Table_S7-Unnamed_55

Genes (6): VIM, RELA, ITGB3, CLOCK, ZEB2, HIF1A
Column: Table1.xlsx-Table_S7-Unnamed_56

Genes (5): SOD2, VIM, HMGA2, IL6, MYC
Column: Table1.xlsx-Table_S7-Unnamed_57

Genes (5): MECP2, HIF1A, ITGB3, SOD2, IGF1R
Column: Table1.xlsx-Table_S7-Unnamed_58

Genes (5): TET2, MYC, FXN, ITGB3, CDC42
Column: Table1.xlsx-Table_S7-Unnamed_59

Genes (49): NPM1, EIF4A3, FXR1, MSI2, TAF15, DDX3X, SND1, GNL3, ELAVL1, DKC1, KHDRBS2, ALYREF, NOP58, SMNDC1, HNRNPA1, SRSF10, U2AF2, SRSF7, UPF1, FUS, SRSF3, SLTM, MOV10, CAPRIN1, YTHDC1, HNRNPA2B1, DICER1, CSTF2T, YTHDF1, BUD13, DDX54, LIN28A, RBM10, CNBP, IGF2BP1, IGF2BP2, LIN28B, FXR2, IGF2BP3, SRSF1, MBNL2, RBM47, PTBP1, FMR1, ELAVL3, SRSF9, TARDBP, FBL, FAM120A
Column: Table1.xlsx-Table_S8-circHIPK3_list_of_the_target_RBPs

Paper: PMC11885226
